Gene lists read by software from the paper's tables and supplementary files (Rummagene). Names were converted to human gene symbols, whatever the organism studied; row order is not kept.

Genes (16): CPM, IGFBP2, TIMP4, GFRA1, ADH4, WFIKKN2, ACY1, IGFBP1, PRCP, INHBC, FBP1, VWC2, CST3, GRN, CHGB, HBQ1
Column: 42255_2021_478_MOESM4_ESM.xlsx-Supplementary_Data_3b-Unnamed_2
Caption: hospital records, imputed genome-wide genotypes and quantitative levels of 3,438 plasma proteins26 (Supplementary Data **1**)  Supplementary Data 1–4

Genes (47): CCDC126, GPD1, FAM20A, UST, B2M, VWC2, CPM, ADH4, DUSP26, C1GALT1C1, CFI, PRSS1, PRSS3, ADIPOQ, QPCTL, FBP1, ACY1, CFH, PRCP, CHGB, GFRA1, GRN, APOE, NPTX2, RIDA, MSMP, GHR, ST3GAL2, CYB5R3, LOC102724197, FAH, TP53I11, CRYZL1, INHBC, HS6ST2, TIMP4, PTPRU, IGFBP2, SHBG, MUSK, PCDHB10, IGFBP1, FTMT, APOF, CST3, WFIKKN2, HBQ1
Column: 42255_2021_478_MOESM4_ESM.xlsx-Supplementary_Data_3c-Unnamed_2; 42255_2021_478_MOESM4_ESM.xlsx-Supplementary_Data_3e-Unnamed_1; 42255_2021_478_MOESM4_ESM.xlsx-Supplementary_Data_3f-Unnamed_1
Caption: hospital records, imputed genome-wide genotypes and quantitative levels of 3,438 plasma proteins26 (Supplementary Data **1**)  Supplementary Data 1–4

Genes (6): WFIKKN2, QPCTL, APOF, INHBC, CYB5R3, GHR
Column: 42255_2021_478_MOESM4_ESM.xlsx-Supplementary_Data_3d-Unnamed_1
Caption: hospital records, imputed genome-wide genotypes and quantitative levels of 3,438 plasma proteins26 (Supplementary Data **1**)  Supplementary Data 1–4

Genes (40): QPCTL, PTPRU, GPD1, GHR, ADH4, ADIPOQ, RIDA, CPM, TP53I11, HS6ST2, SHBG, FBP1, ACY1, PCDHB10, APOF, CCDC126, PRSS1, FAH, NPTX2, HBQ1, GRN, MUSK, PRCP, CHGB, CFH, CYB5R3, APOE, ST3GAL2, WFIKKN2, IGFBP1, TIMP4, MSMP, INHBC, CRYZL1, FAM20A, GFRA1, LOC102724197, DUSP26, IGFBP2, CFI
Column: 42255_2021_478_MOESM4_ESM.xlsx-Supplementary_Data_3h-Unnamed_1
Caption: hospital records, imputed genome-wide genotypes and quantitative levels of 3,438 plasma proteins26 (Supplementary Data **1**)  Supplementary Data 1–4

Genes (862): BST1, RNASE1, COLGALT1, NPNT, SYT11, HGF, GSTM3, NDNF, UNC5C, GZMM, S100A12, CSF2RB, TPSB2, FJX1, CTRB1, FUT8, ST8SIA6, CD59, NAGPA, MTHFS, DUSP28, CTSA, CRTAM, NCR1, APBB3, SCARF1, CAT, STX7, PSG3, FAH, SELL, TNFRSF1A, VEGFC, CXCL11, MGAT4B, CRHBP, GSTA1, FGF7, HAVCR1, CRIPTO, GSTM1, SBDS, PIP, MXRA8, INSL3, FTCD, EVA1C, PSG11, SAT2, CXCL1, IL20RA, LGALS4, PLA2G7, KLK11, CXCL6, TIRAP, SLPI, AZGP1, PF4V1, BOC, REN, GKN2, LHB, MYORG, NLGN2, MSMB, TPRKB, TFF1, B3GAT3, PCSK1, SMOC1, CD300E, MCL1, NMRAL1, SIRPA, KYNU, ECH1, NTN1, GP6, FAM177A1, MMP7, IL23R, NQO1, PEAR1, ANG, GALNT16, SERPINB1, CD177, NCAM1, IDO1, CA10, EPHB2, ITIH5, CCL16, SIRPB1, SLITRK5, CCL27, SULT2A1, BPIFA2, IL6R, NOG, FAS, MPIG6B, PTHLH, PCSK9, SMPDL3A, CLEC1B, DPP7, MLN, DECR1, FGL1, CXCL8, GP5, CBR3, PROC, RSPO4, ADGRF5, PGLYRP1, SIGLEC12, MAPK13, DLK1, HPGDS, IGF2R, GFRA1, CHI3L1, CD274, LRPAP1, ENTPD1, IL1RN, PCOLCE2, APOE, KLK7, ACP6, RARRES2, LY9, CD14, MFGE8, CKM, SERPINA12, HDHD2, EPHA1, APMAP, VTN, BCAM, ALCAM, LEAP2, CST1, CTF1, CPNE1, SEMA6A, LGALS9, LYZ, ARHGEF25, TNXB, TAC1, EMILIN3, PRSS22, ABO, MAX, NCR3, CPB1, CDH5, ERAP1, HTATIP2, IL6ST, SERPINA3, ENPP5, IL1R2, FKBP1B, DOK2, CST7, CTSH, ART4, PSG9, CCN3, ENDOU, PCSK7, PSG5, IL18R1, POGLUT3, PIGR, SPINT3, FCN1, SHBG, LGALS3, PLXNC1, LRRN1, SPINK2, CPB2, ITIH1, CRTAC1, NISCH, CRP, SEMA7A, NPW, C1S, UROS, PRDX1, TGFBI, SMAP1, POGLUT1, RRM2B, ANGPTL1, MMP8, S100A7, MFAP2, MGP, CCL17, ADAMTS13, SERPINA4, PLG, CLN5, RIDA, LILRB1, CCL15, B3GNT2, VWC2, CCL25, FCMR, FCN2, FAP, OXT, FKBP7, CCL5, CHL1, COMP, HSPB1, POSTN, CBR1, XXYLT1, GNRH2, LGALS3BP, PLAU, TNR, QSOX2, RGMA, PLEKHA7, KLRK1, LCP1, MAPK3, ASIP, CDON, UGT1A6, MMP1, CA13, CD163, ASL, CXCL5, TNFRSF6B, FAM3B, NRP1, HJV, AGT, TNFRSF19, TPI1, MATN4, PTPN7, CEMIP2, DKK1, GP1BA, OLFML3, MANSC4, CPA4, SLAMF6, SELPLG, PTGR1, OSMR, ADM2, FCGR3B, B4GALT6, FAM151A, GAS1, KREMEN1, CTSB, HGFAC, SERPINF2, ELANE, COLEC10, MFAP4, PATE4, GNPTG, PENK, FGF2, STC1, TFPI2, MAN1A2, IFNAR1, CACNA2D3, VEGFA, TXNIP, CNTN2, TMEM132D, CNTN1, EGF, ADGRE2, ARFIP1, DNAJB11, SPATA20, VIT, FGFR3, VWA1, NME2, CNTNAP2, RFESD, CTSD, YWHAB, CRELD1, RNASE2, RSPO3, CAPN2, RELT, B4GALT2, TIE1, CHGA, C1RL, PLCG1, APOL1, PILRA, B4GALT1, VWF, CPXM1, ICAM5, COL6A3, LIPN, CRISPLD2, PPT1, C3, NDST1, ANGPTL4, AFM, DOC2B, SECTM1, TMEM132A, ALDH3A1, DNAJA4, GPX7, CRLF1, DUT, GXYLT1, ROR2, CX3CL1, FCGR2B, AHSG, ADAM23, FAM3D, FCRL4, LEPR, TEK, UST, XCL1, LSAMP, UCMA, H6PD, COLEC12, FETUB, MANEA, SPINT1, KLK12, AKR1C1, CSGALNACT2, EREG, ARHGAP45, NRP2, TMEM190, GGH, GUCA2B, C9, NEGR1, PI3, PLXNB2, PCOLCE, C7, BAG3, CXCL9, TREML2, HS6ST1, TNFSF12, ERBB3, CHI3L2, TNFSF14, CNTFR, ICOSLG, ECM1, SCARF2, CCL18, HINT1, APOD, EPHA2, GNLY, ARL3, MICA, KLKB1, APOF, ST3GAL1, COL11A2, LRP8, KDR, MAN2B2, INPP5B, ARSK, RBP7, APOB, HBEGF, RIGI, COL18A1, PXDN, CCL21, THBS2, ZYX, MPO, SEMA3G, MFNG, CCL14, FABP1, ACY1, SNCA, LGALS2, CTSZ, CA6, OLR1, KLK14, ASAH2, GZMB, GABARAPL2, IL17RD, ADIPOQ, GSTT2B, KIR2DL4, PRXL2A, KLK8, MFAP5, ESD, F10, IGLL1, SERPINA10, TAPBPL, F11, CST5, DYNLL2, MCEE, THSD1, COL15A1, EFEMP1, C2, CCL22, IL5RA, MDK, GRAMD1C, KLK9, SEMA4D, PZP, CD55, SNX8, NID2, SCUBE1, JAML, FSTL3, CHIT1, ESAM, SFRP1, NT5C, MICB, PDGFRB, SEMA5A, NTN4, ENPP7, CCN4, COCH, CREG1, EVL, SCG3, CAPG, FAM20A, DKK3, CXCL10, GNMT, IGFBP5, SIRPG, THBS4, DDX19B, SERPINA1, PRDX6, GAA, EGFR, NUCB1, GALNT1, CD5L, DSC2, OBP2B, QPCTL, CRYZ, C1R, TCN2, CNTN5, FRZB, SCARA5, FUT3, IL36R, SPARCL1, REG1A, PRSS2, PSMB1, CROT, MYBPC1, AMY2B, NPTX1, HSP90B1, SERPING1, ATP1B2, IL16, SFTPB, CLIC5, PDCD1LG2, NFU1, CHST1, WARS1, IGFBP3, NELL1, DEFB1, RNASE6, SPINT2, PPIE, TAPBP, AGER, ZG16, SERPINF1, SVEP1, WFIKKN2, PEBP1, ISG15, CHRDL2, KLRF1, TMEM132C, LUM, PCDH9, IDUA, TMEM106B, PLXNA1, SPINK5, AGRP, CST2, TXNRD1, NQO2, TPST1, THBS3, BPIFB1, ADA2, SLAMF7, IGDCC4, POMGNT2, RMDN1, ART3, CACYBP, LILRB5, GFRAL, HAVCR2, ITIH2, HBZ, SCT, CBLN1, PMEL, SIGLEC7, DSG2, KLK13, TAFA5, ROBO1, CPN2, BCAN, NTNG1, MST1, COL6A1, IL33R, TIMP2, MIA, BTC, SWAP70, ALOX15B, IGFBP7, ACYP2, DNAJC30, IL11RA, BPI, TNFRSF11B, CST4, EPHB6, DSCAM, CLMP, GRN, ACP1, ST3GAL6, CD300A, C1QC, MMP10, SERPINA11, SPON2, LPO, SERPINE2, CYTL1, HIBCH, FGG, LTF, ITIH3, CCL8, GALP, FN1, OLA1, MGAT2, ESM1, MBL2, CCDC126, IL17RB, LBP, SIAE, GREM2, PTPRU, IL1R1, PLA2R1, POFUT1, NUDT12, PCBD1, WFIKKN1, SPOCK3, FCRL6, ALDOC, CD109, CST3, C4BPA, SLITRK3, PTN, VSIR, DPT, CLEC11A, NID1, MINPP1, FAM171B, GPC1, PSG4, MANBA, KYAT3, CCNH, PCYOX1, NEO1, NMB, ENTPD5, TNFRSF13B, PIANP, SEMA3C, CA3, DNAJC17, SIGLEC6, LILRB2, LMAN2L, IL7R, FCRL1, LMAN2, ASPH, RTN4R, PYY, TIMP4, MGAT4C, HLA-DQA2, LILRA4, NFASC, PDIA5, KLK3, SERPIND1, CBLN4, RARRES1, RETN, PNKP, MAN1C1, PPA1, SEMA3E, GSTO1, B3GLCT, PTGDS, GFRA2, CCL23, CXCL16, CHAD, TREM1, CSF1R, RGMB, ARSB, TEPSIN, PSAPL1, SIGLEC9, HYAL1, CD33, PLAUR, CFH, PRKCSH, TNFAIP6, CHST9, KNG1, GHR, CREB3L4, APOM, RNASE4, NUDT9, CCL11, FCRL3, C5, PRTN3, B3GNT8, GSTP1, RNPEP, ADAMTS5, RET, DLL1, EDAR, FLRT3, ERAP2, CHST11, CTRB2, MANSC1, APOH, LRRC15, FUT5, NAGK, PGLYRP2, MMP9, REG4, ERLEC1, CFHR5, MMP16, SIGLEC14, WFDC1, CTSV, CTSS, LCT, OAF, CLEC12A, HP, GLCE, PGM1, ERO1B, GOLM1, GLTPD2, MTRF1L, CD300C, BPNT2, ACP5, IFI16, CNP, SPINK6, FLRT2, GPNMB, CTSF, CDNF, FAM20B, LAMC2, FSTL4, FSTL1, CCL7, SPOCK2, BTD, PYGL, QDPR, GPD1, IL1RAP, DPEP2, TXNDC5, CNDP1, PTGFRN, DMKN, NAAA, FCGR2A, COLEC11, GSN, LILRA6, TCN1, PRCP, OLFM2, AKR1B1, TIMP3, CD200R1, MXRA7, LILRA3, APCS, S100A4, HRG, OAS1, ULBP3, TGM3, GPC5, NCAM2, PDCD5, FCER2, POFUT3, ECI2, CEL, IGFLR1, LRIG3, IL12RB2, NPPB, PSMD7, ENO2, SPON1, ZG16B, ASPN, PPIL1, MATN2, CPM, IL17RA, AFP, ICAM1, CLPS, MET, F5, GZMA, PNP, PAM, RPN1, ROR1, SOD3, TPST2, AKR1A1, CFB, IL15RA, SELP, ADAM22, BIN1, F7, ADH5, LILRA5, C1QTNF3, TNFRSF1B, RPIA, MMP12, CFI, GZMK, PDGFD, CCL3, APOA5, SAA1, GDF15, CNTN4, RBP4, PPID, KIAA1549L, IL27RA, GLO1, CST6, CRISP2, S100A6, IL22RA2, CD209, C1QTNF5, CD48, CPZ, FLT4, MRC2, GLRX2, LMNB1, APLP2, ISLR2, MRC1, QPCT, NRXN3, CA1, PLA2G2A
Column: 42255_2021_478_MOESM4_ESM.xlsx-Supplementary_Data_4-Unnamed_2
Caption: hospital records, imputed genome-wide genotypes and quantitative levels of 3,438 plasma proteins26 (Supplementary Data **1**)  Supplementary Data 1–4

Genes (48): SHBG, IGFBP1, CCDC126, GFRA1, ADH4, ADIPOQ, FAM20A, HS6ST2, PDE4D, CRYZL1, VWC2, GHR, APOE, NPTX2, CHGB, INHBC, TP53I11, PTPRU, CFI, HBQ1, CST3, IGFBP2, ST3GAL2, CPM, TIMP4, C1GALT1C1, B2M, LOC102724197, QPCTL, ACY1, WFIKKN2, CFH, FBP1, APOF, GRN, PRSS3, CYB5R3, FAH, DUSP26, PRCP, MSMP, FTMT, MUSK, PCDHB10, RIDA, PRSS1, GPD1, UST
Column: 42255_2021_478_MOESM3_ESM.xlsx-Supplementary_Table_2-Unnamed_5
Caption: hospital records, imputed genome-wide genotypes and quantitative levels of 3,438 plasma proteins26 (Supplementary Data **1**)  Supplementary Tables 1–9

Genes (37): DUSP26, HBQ1, VWC2, PRCP, APOE, NPTX2, TP53I11, CPM, FTMT, ADIPOQ, FAM20A, GRN, UST, CFH, CRYZL1, C1GALT1C1, QPCTL, CFI, ACY1, LOC102724197, CST3, GHR, APOF, GPD1, TIMP4, SHBG, GFRA1, FAH, RIDA, CCDC126, INHBC, WFIKKN2, PCDHB10, PTPRU, B2M, PRSS3, FBP1
Column: 42255_2021_478_MOESM3_ESM.xlsx-Supplementary_Table_4-Unnamed_1; 42255_2021_478_MOESM3_ESM.xlsx-Supplementary_Table_4-Unnamed_4
Caption: hospital records, imputed genome-wide genotypes and quantitative levels of 3,438 plasma proteins26 (Supplementary Data **1**)  Supplementary Tables 1–9

Genes (8): CFH, IGFBP2, ADH4, IGFBP1, CFI, GHR, SHBG, APOE
Column: 42255_2021_478_MOESM3_ESM.xlsx-Supplementary_Table_9-Unnamed_2
Caption: hospital records, imputed genome-wide genotypes and quantitative levels of 3,438 plasma proteins26 (Supplementary Data **1**)  Supplementary Tables 1–9

Genes (12): INHBC, PRCP, IGFBP2, IGFBP1, CPM, CFH, CFI, ADIPOQ, APOE, SHBG, GHR, ADH4
Column: 42255_2021_Article_478.nxml--Protein
Caption: druggability of proteins mediating polygenic disease risk using the druggable genome22. We found that **1**  Druggable proteins that were nominally significant mediators of polygenic riskADH4GHRPRCPSHBGCPMIGFBP1IGFBP2ADIPOQAPOECFHCFIINHBC

Paper: PMC8574944
